Paper: PMC6884397
Source: Rummagene, which extracts columns of genes from supplementary tables. Genes are given as human symbols even where the study used another organism, and not in the table's order.

Column: elife-48448-fig1-data7.csv--Gene_name
Caption: expression in cultured human keratinocytes 3 hr after SLIGRL treatment (100 µM; bottom; see **Figure 1—source data 7**)  Values displayed in the heat map shown in Figure 1—figure supplement 6A
Genes (84): IL1A, RPS10, RPL35A, ZFP36, SPRR2D, DUSP1, NDUFB10, SGK1, LY6D, MRPL21, GPX4, SDE2, ATF3, SPRR1A, ZFP36L1, NPC2, SERPINB2, TRAPPC2L, RND3, VMA21, RUNDC3B, SEC14L1, ZXDB, COX6B1, RPL12, LCN2, S100A8, NFKBIA, RPL29, DYNC1H1, DYNLL1, TOMM6, RPL28, UBA52, EDN1, CXCL8, BTG2, PHLDA1, IL6, HBEGF, CCN2, IL33R, IFITM3, CXCL2, NDUFA2, RPS5, FOS, RPL37, ZFP36L2, UGCG, PTGER4, CPEB2, EGR1, RPL21, EREG, EIF3K, SYNE2, EIF4EBP1, PTGS2, TNFAIP3, SF3B5, RFC2, COX6A1, RUNX1, UQCRQ, TNF, DYNLRB1, ATP5MJ, PFDN5, RPL32, GOLGA8T, IL1B, RPL35, NFKBIZ, NT5DC3, PSME2, NAA10, NDUFS8, DBI, MRPS11, RPS20, POLR2L, MRPL27, CSRNP1
